Gene lists read by software from the paper's tables and supplementary files (Rummagene). Names were converted to human gene symbols, whatever the organism studied; row order is not kept.

Genes (10): BUB1B, PRC1, SPATS2, NCAPG, STIP1, SPC25, HJURP, SGO2, KIF23, KPNB1
Column: fgene-13-888601.nxml--Gene
Caption: significance (GS) and module membership (MM). Notably, the top 10 genes are listed in **Table 2**  Genes in the cyan module ranked by scores and p values of MM and GSRisk scoreBUB1BSGO2STIP1NCAPGPRC1HJURPSPC25KPNB1SPATS2KIF23

Paper: PMC9511042
